Gene lists read by software from the paper's tables and supplementary files (Rummagene). Names were converted to human gene symbols, whatever the organism studied; row order is not kept.

Genes (20): BCL2L15 CCL24 CH25H CLEC4D CLEC5A CXCL1 CXCL3 CXCL5 EGR2 FCGR2B GPNMB IL6 LILRB4 MSR1 NOXO1 RGS1 RGS16 SPP1 TIMP1 TNFRSF9
Column: v1.xml-Table_3-Gene_Name

Genes (38): BCL3 CD86 CDKN3 CEBPD CTSB CTSV CXCL10 CXCL2 DAPK1 EGFR EYA4 FABP7 GHRL GLG1 GNAI2 GRN GSK3B ICOS IGF1 IKBKG IL1A IL6 LRIG1 MMP12 MMP14 MMP9 MSR1 MST1 NRG1 PBK PRL PTK2 RORA RPS6KB1 SOX9 SPP1 TFF1 TLR2
Column: v1.xml-Table_4-Gene_Symbol

Paper: PMC3422779
